Gene lists read by software from the paper's tables and supplementary files (Rummagene). Names were converted to human gene symbols, whatever the organism studied; row order is not kept.

Genes (6): NDUFB3 COXFA4 UQCRQ COX6C NDUFA1 COX7C
Column: med-2024-1050.nxml-Table_1-Gene

Paper: PMC11627056
